Paper: PMC8288023
Source: Rummagene, which extracts columns of genes from supplementary tables. Genes are given as human symbols even where the study used another organism, and not in the table's order.

Column: fpsyt-12-668577.nxml--Gene
Caption: genotype. SNVs seen in more than one subject in each group are listed in **Table 4**  High-impact recurrent SNVs identified in each groupAMY1CCPA4GCNOTCH2NLKIAA1919LILRA1LRRC9NOMO2OLFM4RHBDD3SULT1C3VCX3BPRSS1NIT1CBWD1
Genes (14): AMY1C, CPA4, GC, LILRA1, LRRC9, NIT1, NOMO2, OLFM4, PRSS1, RHBDD3, SLC60A2, SULT1C3, VCX3B, ZNG1A
